Gene lists read by software from the paper's tables and supplementary files (Rummagene). Names were converted to human gene symbols, whatever the organism studied; row order is not kept.

Genes (2212): BCL6, SOX4, RASD2, DLX2, GJA1, GBP4, OSBPL7, GSC, MACROD1, CEP72, CLDN16, CYTH1, PABPC3, ZNF613, SLC2A13, INHBE, SLC16A10, TTC21B, CSAG1, ELL3, SOX2, BST2, AOPEP, PPP1R1C, DPYSL2, LMTK3, DDX60L, DGKH, CPED1, FRMD3, NOL3, JAZF1, ORM2, SYNE1, TDO2, ROBO3, EHF, GATA6, OPLAH, MPPED2, TBXA2R, SAMD9, PGM2L1, SPINK8, LGALS9, NAMPT, CADM1, CHSY3, TADA2B, NXPE3, FGF13, P2RY6, BTBD8, FAR2, RUNX1T1, SEMA6B, PARP14, TMEM164, VASN, PKD1L3, ZNF385C, RENBP, ECHDC1, ST3GAL6, DEPTOR, PCDHB3, ELOVL4, ZCCHC24, CALCR, HYAL1, CNP, KRTAP3-3, ADCY2, CYBB, MTURN, ZNRF1, SCGB1D2, IL4R, NWD1, ZNF366, SPRED1, POU2AF3, NINJ1, SCN1A, LNPEP, TMPRSS4, IFI30, AADAT, PRR15L, HLA-DRA, HK2, PCDHB7, PCDHGB2, ITM2A, TMCC3, ADGRE1, INHBA, FAM133A, HOXB6, CAVIN1, SLC2A12, MEX3B, ITSN1, B3GALT5, INSR, BMPR1B, ACSL4, PYCR3, STMN3, ZNF484, HSPA2, ADORA1, SMPD1, RNF150, DEFB126, CAPSL, SRCIN1, CCL28, DTX3L, B3GNT8, SFTPA2, HEXIM1, HOXB8, ST3GAL2, ITGA10, PLCH2, GALC, UNC5B, CYS1, PAPLN, RBP2, PCDHB15, ZNF823, HES2, TMEM121B, PCDH19, APOBEC3F, SLC1A1, GPC6, JAG1, SHROOM2, PARP12, PLEKHA2, PI15, ARL4C, MYO18A, FAM107B, SYN1, NPTX1, ADAMTS3, GSDME, PPARGC1B, TNFSF9, ASPHD2, ZNF502, SCUBE2, SLITRK6, NKD2, GADD45G, PDIA2, EFNA3, BCL3, KCTD15, TFF3, C7orf57, EXOC3, ZNF518B, TMEM265, STON2, TSPAN5, PLAG1, IMPG2, MAN2C1, ACOX2, TMC4, MYPOP, PCDHA1, S1PR3, LIPG, WNT3, SAMHD1, LMO7, SRD5A2, PLSCR4, ZNF784, THSD7A, JOSD2, PODNL1, IKZF2, LRRC37A, FIGN, NECAB1, COL21A1, BOC, FMOD, TRIM21, INAVA, OPRL1, OGDHL, DNAH5, VLDLR, RARB, RASSF5, TNFRSF10B, MCIDAS, NCALD, GLI3, RHOBTB1, ADISSP, VWA2, NOS3, EYA2, MMP24, C11orf65, VWA5B2, GATM, RAB11FIP2, FBXL7, S100P, COL3A1, EPHA8, CHST14, SORBS1, PINX1, ABCA1, PTGER2, MEF2C, DNM1, MFSD2A, LIN28A, ZC4H2, ZNF624, KRT16, DRAM1, GRHL3, MTCL1, ZNF671, OAF, HS6ST3, ACER3, CCN5, C1GALT1, PCDHGA3, RARG, TIMP3, GGT1, PPFIA4, LYN, AKR1C2, PACSIN1, CCDC86, PHOSPHO1, CNTNAP5, KITLG, SLCO3A1, C6orf141, SAMD4A, DUSP1, GCNT1, SERPING1, EFCAB12, ARSG, NPR1, MARK1, PPP3CA, CFAP184, ADCY7, FLT1, FAM20C, LUM, EIF4E1B, CHRNA3, INPP5J, CSPG4, CBARP, CRISPLD1, EPHA4, KAZN, GBP1, TNFRSF17, TCEAL3, PXYLP1, CDON, ETV5, DUSP16, ZNF215, NIPAL4, ABHD8, PPP1R14D, STON1, DDX60, COL4A6, MAST4, RHOBTB2, BCAS1, GJB6, LGR6, KCNJ8, BCAN, PCDHA2, AHNAK, PKHD1, CHN1, INSYN1, MEGF10, MYH3, GRIK4, NXN, NAV2, PHACTR3, CSMD2, FAM43A, CHIC1, PARP10, ABCC3, HES1, FAM171A2, BPIFB1, KLHDC7A, SLC49A3, NDUFS4, EFNB2, TRPV4, CENPV, IGFBP6, SIDT1, CCDC120, HMGXB3, LRP1B, CLPSL1, FLNA, THY1, ZNF350, GPR158, CARMIL2, KDM6B, TACC2, MT2A, LAMP3, UBASH3B, CEBPA, SQOR, SPRY4, JUNB, REEP5, ARAP3, CREB5, ZNF615, CYP24A1, SMAD6, PRLR, CD44, IL12A, RTBDN, GFRA3, SLC43A3, CA14, GREM2, TRIM9, ID4, PLEKHD1, SYT11, SDC3, FOXJ1, JADE2, IER2, HDX, EHD4, SYNGR3, CHRM1, EGLN3, SLC11A2, F2R, TGM7, HERC5, SEPTIN14, OAS3, PARP8, TLE2, P3H4, SPEG, PNMT, NDNF, FHL2, FGFBP2, SYBU, GASK1B, CIMIP2A, DAB2, SIMC1, CA13, TRPV3, SRGAP1, MBP, NPNT, FAT2, CFB, CACNA2D3, NXPH4, ZDHHC11, DKK1, S100A14, FGF18, SGK1, PROM1, CLDN23, RNASEL, F2RL1, ZBTB20, CRABP1, WT1, DLX1, UCHL1, ZNF157, SRRM3, OSBP2, MFSD2B, CCSER1, SLC26A1, TRIM16, ZFR2, SLC33A2, RREB1, CORO6, OCA2, SPINK7, BCAR1, RASL10A, PDLIM3, GALNT5, CPNE9, SLC5A5, LAT2, LPCAT1, FAXDC2, PXK, ASCL2, CEACAM6, CYP4X1, CLSTN2, MATN3, RANBP3L, NYNRIN, TMEM131L, TAGLN2, SMOX, TRIM29, KIRREL1, GAB2, TNNI2, FOXO4, TNFSF15, ZFP36, SETBP1, TIPE3, PLXND1, LCN2, CLDN8, BHLHE40, ARHGAP36, SH3PXD2A, TANC2, PRKD2, NETO2, CSRNP3, NDST4, CYP4B1, KLF9, SERPINA3, SCYL1, SCGB2A2, TGFBI, EPB41L2, FMO4, NPY1R, EAF2, NACA2, KLRG2, PFKFB3, PSMB8, IL20RA, SYNM, TERT, ZNF563, NCEH1, PGF, THRSP, ERAP1, LGI1, LGALS3BP, PALM, CLIP2, SACK1F, OAS1, MIDEAS, NFE2, ZNF467, PCDH18, ALDH3B2, CLEC2B, RIGI, VASH1, UGT3A2, LRRC8C, KCTD3, SLITRK5, GRIA2, DEFB132, MFAP3L, RNF180, CREB3L2, GPRIN3, SIM2, ATOH8, CLMP, CYFIP2, AFAP1, KIAA0319, CDC20B, CRY2, BASP1, SIK2, TUBA3E, NRARP, LMX1B, SYTL5, GHR, EIF5AL1, FRK, MYO10, SDR16C5, ZNF716, CXCR4, CCDC82, KCNH1, DTX4, CD22, RBM24, MYRFL, BDKRB2, OXGR1, ST3GAL4, SH3KBP1, ZBTB7C, CAMK2B, PAMR1, TMPRSS11E, KCND2, NECAB2, RBBP8, OTOR, SPEF1, PPP1R1B, ONECUT1, TRIL, SLC6A19, ANO5, TNFAIP2, CYP2B6, ZNF57, RBPMS2, RNF122, ZNF385A, STOM, PRKCD, OLFM2, RAB39A, STXBP5, PARP11, RTN1, DCUN1D2, GDPD5, VEGFC, PARP9, NLRP1, INTS6L, NEDD9, EFCAB3, TPM4, RNF125, BATF, OSGIN1, BTNL9, LGALS8, TMEM268, PRICKLE4, AK4, AGMO, NCR3LG1, CRYM, NBPF9, TCF4, WIPF3, MISP, HMGCS2, CA9, POLR3D, VPS37B, SEMA3G, HERC6, VEGFB, SLC15A2, SP110, DUSP5, HOXC8, PTPRS, JPH2, NOSTRIN, NAT1, ODAM, CDKN1C, SIX5, SEC14L6, MAFB, GNB3, CFAP20, EREG, COL16A1, PDE5A, ZNF853, ZMAT4, HTR2C, KRT5, SLC7A5, KCTD12, GDF15, SIPA1L2, COL9A3, CST6, FAM53B, SLC47A1, KRT17, UGT2B15, GUCY1A2, KALRN, HSD11B2, RPL37, TRIM22, FZD2, PCED1B, PLCD4, CXCL14, FOSL2, RERE, PHETA2, UBA7, NEK6, HMGN5, MTMR9, SLC37A1, FAM107A, FADS2, NOTCH2, HLF, DUSP4, STRIP2, BAHCC1, GPD1, RASL11B, MS4A15, SHFL, GJA5, TMEM171, IRF9, SPNS2, HNF4G, CYP1A2, IGFBP7, MAB21L4, SLC16A9, SIPA1, ABI3BP, EGR3, REC8, CRIP3, TNFSF12, TCEAL9, PRRT4, PIK3R1, LARP6, NRP1, GAS7, FLRT3, CAPS2, KLKB1, GLT8D2, CACNA1I, EXT1, OSBPL5, PALMD, RCSD1, GRB10, IFITM3, MCF2L2, SLC22A5, CASKIN2, SLC38A5, EPHX2, KLHL13, TRNP1, C1orf226, ZNF703, SOD3, CGREF1, LRRC31, INHBB, SPARC, MYO1B, SHISA2, DYNC1I1, WWC3, NPY5R, MDGA1, SEMA6A, ZBTB10, EMB, CHD5, MCAM, MAGEA1, PLEKHA7, KLHL38, FAM13C, SLC6A16, SLC6A17, KCNC1, GLRA3, IRX2, CYP26A1, SMKR1, TLL1, IRS1, LHX8, PLXDC2, ANGPTL4, KCNJ3, CD36, PTER, SALL2, NES, PER2, HOXB5, KDR, TBC1D14, DLG4, TGM2, KANSL1L, VCAN, PGPEP1, MMP15, SYCP2L, TRIM14, ALDH2, GSTA4, BIN1, FBLN1, KBTBD11, CLEC2D, BTG1, RHOU, PLEKHA6, ATG9B, RNF43, CYP2S1, ABHD12B, IFI27, PRICKLE1, WNK4, DOCK10, ARL4D, EDIL3, TMEM169, CAPN7, ENDOD1, PLAAT1, SAA1, PIK3R2, BAZ2B, WDR74, DQX1, DNAI1, KRT4, TFR2, SLC16A2, GMPR, COXFA4L3, ZSWIM4, LAMA4, CCDC177, BMPER, NDP, DPYSL3, NEURL1B, AQP3, ACER2, IFIT3, EPSTI1, GRTP1, SLC4A10, RIMS1, TYRP1, PAH, ARL15, SNPH, WRN, PDE4B, DENND11, SLC16A1, KCNS3, ADIRF, WWOX, TSC22D3, RBBP8NL, MRPS21, EEPD1, POPDC3, NNT, TGFB2, LYPD6B, SLC22A15, TNFSF10, CDKN1A, KCNB1, NAB2, ATP7B, TTLL12, ERRFI1, ALDH1A3, PTCHD1, TNIP2, RASSF2, SAT1, SHB, DDO, TMT1B, EMP1, MYL9, FKBP1B, TSPAN12, CABP7, PHYHD1, SETD7, LYNX1, KIAA1671, ACTA2, APLN, RCOR2, TRIM58, LAMA2, HSD17B14, NEXMIF, PIK3C2G, ZNF99, IFITM2, ABCA12, EGFL7, ZNF546, TRIM35, ELL2, PAGE5, SNED1, CLEC3A, DNER, SLC27A1, CCDC88A, ERN1, EFCAB6, ZBTB16, JUN, AVPI1, CD164L2, C5orf58, DHX58, KDELR3, SOX5, ZFX, ERV3-1, PXDNL, C4BPB, WNT5B, WHRN, TFF1, SHROOM4, NCF2, PDE4D, SNAI1, RAB27B, SYNC, LRTOMT, GATA5, FKBP5, MOB3B, ST3GAL1, KCNMA1, CNTNAP2, SCNN1G, ARRB1, ETS2, BDNF, IFI16, ANKRD34A, HPSE2, IGSF11, MCPH1, BTN3A1, C1orf116, EVC, ABTB1, CUX2, CCDC3, ESAM, CPM, AKNA, CGNL1, CLDN1, ELAVL2, SPATA33, IFI6, VPS51, ZNF501, CDH7, DLC1, CPXM2, CITED1, CNTN3, SMAD9, TEX13C, NUDT8, SEPTIN4, CRH, TMEM178B, LAMB3, NXPH3, SAMD12, HLA-A, GPR153, FOS, IL15, DCAF8L2, LRRC15, ANKRD1, VILL, TLR2, MX2, GRIK5, SPRY2, TMEM26, PLA2G4A, RAC2, ARHGAP15, SNAI2, CCN2, STING1, AMIGO2, C19orf18, FLT3LG, EPHA2, ANKRD24, CHRD, ERICH1, DDN, REEP1, CEACAM1, GFY, NPHP3, PCDHB5, SLC6A14, HPGD, ZNF334, ANAPC15, DOCK1, BFSP2, MLC1, GLDC, SEC14L2, LCA5, KANK1, PLA2G7, ITGAM, SLC5A6, LIPT2, PCDHGA8, PKDCC, PLEKHF1, MAP6D1, MRAS, NIPAL3, HMGCLL1, SHROOM1, AXL, TPRG1, GRIP1, MUC3A, SHC4, NDRG1, FAM110C, SRGAP2, BACH2, MKRN2OS, ACTL8, LRIG1, SLC6A11, SHC2, BATF2, SP100, CWH43, LRIG3, GLB1L2, INTS9, GRIN2C, S100A4, STC1, AQP5, SEMA3E, PCDHA13, TMEM229B, ANXA3, MAST1, PIP, KCNC4, METRNL, MOGAT2, AKR7A3, LAD1, ZC2HC1A, MT1F, AMPH, MSRB1, CYP1A1, RAPGEF5, HELZ2, PLP1, SYT8, IFI44, FMN2, CACNG4, ZNF341, FOXN4, CLU, COX7B2, SATB1, CD74, HMGCS1, FGFBP1, BRD9, USP18, NLRC5, SERINC5, MCRIP1, RSPH1, NIBAN1, GRAMD1B, GAL, GRPR, PCNX1, C17orf100, CACNA2D1, SOST, BTG2, GABRE, PELI1, PLAAT4, HEG1, SLC12A7, ANO1, EEF1A2, CLN8, GLRB, RFLNB, ATP2B4, ANGPT1, ATAD3C, WIF1, STAT5A, GINS2, MRO, ID3, FYB2, LDHB, MYO1G, CMPK2, COL17A1, TP53I11, ADAMTS4, ATP1A3, SGSM1, PLB1, PLEKHA4, SSPN, RASGRP1, HLA-DRB1, PAQR8, MVP, LHFPL2, GEM, ARMCX1, AFAP1L1, ANK1, AKR1D1, HOXC6, CCNO, RGS9BP, FBXO32, PRL, CSRNP1, TEX15, CTSB, CTSH, MYRIP, FOXN1, RNF128, AMOTL1, LRRC37A3, CHRM4, ZNF880, ANO7, NDUFAF2, NCMAP, SLIT3, GPR63, ATP6V1B1, LRRN4, ARHGDIG, HHIP, GABRQ, HLA-C, ZC3H12C, SEPTIN8, KIF12, TNFRSF11A, YBEY, PDK4, CNTD1, NBPF8, AKNAD1, MAP1A, SNCAIP, SLC1A4, SRARP, ADRB2, SLC7A1, KCNJ2, PRTG, PIGL, SCNN1D, DPPA2, NMNAT2, MET, TESK2, BTN3A3, XYLT1, GRM6, PLCB2, CIB2, SGCB, ANXA1, CHST15, RP1, CDSN, ADGRA2, STEAP1, F7, VIPR1, ZNF878, HILPDA, FOXF1, PLEKHH2, TTYH2, CERK, SCRG1, NALF1, KCNH5, GTF3A, CFAP45, TMEM121, NKX2-2, MED12L, ZNF469, PTAFR, TGFBR3, AMOT, ARHGAP17, DIXDC1, FUT8, HLA-F, TGFBR2, BARX2, VGLL1, RORB, PAG1, KCNMB4, KCNE4, OLFML2A, AQP1, KIF5A, TGIF1, ASB9, TSPEAR, ADGRE5, PCYT1B, SLC25A18, CLTRN, GPR19, MARCKS, CASZ1, LMCD1, SEPTIN10, TBC1D4, GGT5, IFIT2, MGLL, ARHGEF26, CEBPD, SLC6A12, BMP7, BICD2, BFAR, FDFT1, S100A8, AOC2, MAMLD1, ZNF175, FAIM2, SLC13A3, FAM167A, JAK1, ITPKB, ABLIM3, IFIH1, NAP1L2, RAB29, PSD3, WWC1, SLITRK1, CCL5, NFATC2, DLG5, MAOB, ARHGEF4, PANO1, MAN1A1, MMP28, PLA2G3, LIPH, PLEKHB1, IFITM1, ABCB4, AFF1, FN1, CNTNAP4, ABCG5, RIMS4, SEMA4B, TNFAIP8, HLA-DQA2, SCART1, NEURL1, PLAT, PMEPA1, PCDHB10, FER1L6, AMTN, OPRD1, ITPR1, FAM78A, MCC, TBKBP1, CPVL, TMEM100, GBP2, RXFP4, GPR161, OVCA2, CECR2, PATZ1, TENM1, PPARGC1A, SPSB1, PRDM6, SERHL2, TNS3, ERVMER34-1, PGM5, STAT2, PIP5KL1, CFH, DCD, PLAU, SLC29A4, TCHH, TSPAN33, KRT75, ETV7, ZBTB46, GYG2, ADRB1, PCDH7, CD34, WDR38, SERPINA5, CDK6, EPB41L3, AOC3, CDH10, SEL1L3, PLCL1, SOSTDC1, MFNG, CCN1, PNPLA2, VGLL3, FAM86B1, C1RL, ANKRD11, TAF5L, ACP7, BTN2A2, BCHE, CACNA1D, PDGFRL, CASP1, ARMCX5, ATP10D, PCDHB4, CDC42EP3, SLC39A8, CEACAM16, KCNN2, SACK1E, GCNT2, TNFRSF21, LRRC69, MICB, PLTP, MKX, PADI2, SLC16A7, CCDC89, KCNJ11, SYT7, APOL2, RHOF, MAPT, TSPAN1, MRC2, CAPN6, PTPRG, EGF, MGP, EPHA6, BCL2, FLNC, GABRD, IGSF9, TRERF1, BIK, TLN2, SLC38A1, PTGS1, SLCO4C1, C5orf34, CASP4, IL17D, MMP10, IGDCC3, DMD, KLHL31, LRRK2, LOXL4, CCDC152, KDM4B, DLL4, TIPARP, NR3C1, CBX4, SERTAD4, PYCARD, NGFR, GNAI1, ID2, FUCA1, PDPK1, CCDC80, GPSM2, HACD4, SFMBT2, HLA-DPA1, OAS2, COL27A1, FIBIN, AKAP9, RYR2, CA4, OTULINL, LYPD1, RTN4RL1, PAPSS2, KLF5, TMTC4, ANKFN1, PNPLA6, LPIN1, DSEL, GPER1, CRISP1, CPNE7, IQGAP2, FBP1, NEIL2, CBLN2, RASGEF1B, NXNL2, ZNF229, FZD8, PLLP, SNN, EPHA7, PDGFC, LMNTD1, FBXL16, PRKCA, HTRA1, SASH1, CCR2, ARHGEF10, PISD, PTGER4, CHRNA2, SERPINE1, SYVN1, NPR3, SOWAHA, FGFR1, CISH, WLS, ADGRE2, PHF21A, LHX1, PLXNA2, C1orf21, ARHGAP22, DIAPH3, ZNF618, RIN3, INSYN2A, STUM, P3H1, CAB39L, PER1, PTCH1, ABTB2, PCDHB2, APOM, PCDH1, TLR6, JAM2, TMEM63C, KLF12, DGAT2, NRIP1, AFAP1L2, OVOL1, MPP2, ELOVL2, PKP1, TWIST1, EGR1, CDH19, TREM2, ANK2, ADAMTS17, RNF144A, RBP1, L3MBTL3, PJA1, C2CD2L, DPYD, HOMER3, CLMN, GABRA3, CHN2, SLC16A4, PALM2AKAP2, ADGRL2, LDLRAD1, GNAT3, PLCE1, LRP2, PGLYRP2, LPAR6, IL1R1, KCNK3, TTC39B, CHST3, IFIT5, NR4A2, CNTNAP3, FSTL5, ANO9, NTN4, GPR87, IL6R, GADD45B, MT1X, PTPRJ, CHST1, PCDHGB7, HSD17B13, ITPRID1, MMP25, CARD6, NRK, NOL4L, SLC25A48, ADAMTS20, CARD10, SYT2, VDR, CP, DOP1B, MUC15, CRAT, TMEM35B, AVIL, IGFBPL1, SPRED2, JPH4, ALPL, ITGA3, MZB1, POGLUT3, TRIM5, HSD17B1, COQ8A, ARF6, SLC35E2B, SLC22A23, CORO2A, PLEKHG4B, CDH3, FOXA1, ADCY10, ZDHHC14, ABCC11, FSIP2, CD320, C9orf152, PRPH2, KLF13, LEPR, TMEM216, MMRN2, DHCR7, FJX1, NOX5, BAG3, ZNFX1, BIN2, ZNF676, DOCK5, OSMR, PNPLA4, TCL1B, SLC5A1, SLC35G1, RIPK4, GPC3, TUBGCP3, MAP10, TXLNB, ATP5MC1, FZD5, IRX4, LDLRAD4, GJB2, SH2D4A, TRPC6, SIX3, EIF2AK2, DNAAF1, HDAC7, GPRC5C, RBM20, ATP1B1, CNTN6, PTGES, MSX2, SCD5, ST6GAL1, AKR1C3, INPP5D, SUGCT, SEMA6D, FBXO2, SLC26A3, TMC7, SPATA13, SERPINB5, LMNTD2, B3GNT3, ESRRA, RDH10, PRR16, MAGEC2, ANTXR1, TMEM106A, PDE4A, GREB1L, PRKCE, SDC2, MGAT3, STEAP4, PLAAT5, ADRA2A, DYSF, ADAT3, KIAA0232, B4GALNT3, BRWD3, SERPINE2, BIRC3, SLFN5, CXXC4, SLC44A4, SULF1, GABRG2, SEMA6C, GAGE1, TYMP, BCL2L1, PLK2, SEC14L5, WFDC2, TMEM94, CEMIP2, SEMA3C, NUDT18, SLC37A2, GIMAP2, RHPN1, VAV3, RHOH, GFRA1, TMEM45B, ANKRD2, KLF15, ATP2A3, TENT5B, SLC7A2, GTSF1, MICAL2, COL12A1, ZNF804A, PALM3, C3orf70, MACC1, ZNF365, VIM, HS3ST3B1, SCN9A, RRAGD, SLC40A1, EPGN, DAB2IP, RDH16, GATA4, KCNJ16, AHDC1, ALCAM, TRIM55, ARHGAP30, PLA2G6, PLEKHG2, KCNG1, LRRC75A, TRIM6, TMC5, GRK3, VSTM2A, SPAG4, SPRY1, TNS2, LARGE1, TMEM200B, RIMKLA, H4C8, GALNT12, WNT9A, BMP5, NAALADL2, PADI3, VTCN1, PGR, IFFO2, HSD17B11, QNG1, MFHAS1, KLF4, RASGRP2, CYP4F8, TGM1, DCLK2, CD9, AGXT2, AQP4, ATP1A1, MYEOV, SLC6A6, CHRM3, RBPMS, F3, SPINK13, CXCL12, PAX9, ARMCX2, CAMK2N1, NRBP2, TMPRSS13, TFCP2L1, PLSCR1, FCMR, SLC16A6, CDH12, NEDD4L, TINAGL1, AQP11, RGS2, ZNF280A, CPNE8, ZIC2, P3H3, FRMD6, BRINP1, ACSS1, TLR3, SP6, BICDL2, ZNF577, GRIK3, ENTPD3, TEX22, SHISA9, MYORG, TRIP13, PNLIPRP2, RASAL1, KCTD6, ZNF493, PHLDB2, MC5R, NRCAM, MAP7D2, NCKAP5, CRISP3, TBX1, ZNF488, LAP3, ELFN2, HMOX1, VCX, ADM, RSAD2, CASP9, SLFN11, DLG2, KCNK5, RNLS, LRRN3, HLA-DMB, SPTSSB, PHACTR1, ZNF572, ARHGAP42, CLEC7A, SSC5D, MAP1B, ARHGAP28, APBB1, LINGO1, RHOB, TLR5, PCDHB6, CST9, GPAT3, SV2B, ZNF385B, ERP27, SSX1, FBLN5, GLIS2, CMTM7, RAPGEFL1, ARHGAP27, NSG1, KIF3C, ARHGEF37, ETV4, SCIN, MACIR, STMND1, FAT4, UPK2, TUBA3D, SLC2A9, ANKRD35, CRB2, XG, GPC5, FCHSD2, FEZF1, ADPRHL1, LMOD1, OASL, ARHGAP26, IL22RA1, ZNF432, ZFHX3, OVGP1, LRATD2, LAMC2, RASL10B, AZGP1, SLC14A1, PROS1, S1PR2, FADS1, TP63, FHL3, PLEKHO1, ENPP3, SNCG, P2RY10, MLNR, LURAP1, COL7A1, INSM1, GPD1L, GPR146, DDR2, OBP2B, COPZ2, KLHL24, ZBED2, DISP3, CILP2, MX1, MAGEA10, NDN, ACOT6, EHD2, EFNA5, ENPP1, FAM228B, ANXA9, MAOA, NATD1, YPEL2, CHMP7, ODAD2, IMPDH1, CSMD1, P2RY2, SULF2, LCAT, HMCN2, PCDHB1, NKAIN1, MCHR1, ICA1L, SNTB1, ADAM33, ATF3, IFIT1, NECTIN3, SLC25A25, UNC5C, RADX, PNMA2, KLHL15, FPR3, SKAP1, ACVR1, DAAM2, ABTB3, KIT, GPR3, ATRNL1, PRSS23, WSCD2, IQCH, SPTBN4, ATP10A, KRTAP3-1, CYP4V2, THRB, LIPE, EPHB3, PADI6, NAP1L4, SIGLEC1, IRS2, FAM171B, GRK4, CEACAM20, PRKG2, CD40, SLC2A7, FMNL2, BEND7, AGT, ZC3H12A, BANK1, MUC21, ANKRD63, VEPH1, CD68, CAVIN2, S100A1, DRD2, HDAC9, YPEL3, GRAMD1C, OXCT1, C3, PHEX, MYCL, KCNK1, RIPOR3, SECTM1, C8orf34, DOCK11, CACNB4, PIAS3, ARID5B, JAKMIP2, CITED4, TRIM46, PYGO1, RCAN1, HSD17B2, PPP4R3C, ENPP5, EMP3, CCNI2, LIMCH1, GBP3, ZNF737, MBNL1, DLL1, TLR1, TSC22D2, CNTFR, RPS6KA6, EPN3, AK7, MAGEA12, VAT1L, PROCR, PAQR5, FGF12, FGFR3, CPA4, RIPK3, SLC4A7, GPNMB, GJB3, ISG15, TAOK3, SOCS2, TXNIP, LY6E, FSCN1, TRH, ST3GAL5, HLA-DQB1, CPEB3, RNF224, KRT23, CDADC1, UBE2L6, BMAL2, MGAT5B, USP2, SLC4A8, IFI44L, HDAC11, APOL1, FAT1, CARD16, NLRP3, TRIM2, ICOSLG, CFAP68, CA8, SPMIP5, MICALL1, HGD, ADAMTS15, PPP1R14C, IFI35, CYP27B1, LMF1, PDCD6, NET1, ABCC12, SQLE, SSTR2, PRDM1, DNAJC12, LMO3, P4HA2, GLIS3, PLA2G4E, SPHK1, B4GALT6, HNMT, NFE2L3, CRLF1, HMCN1, G6PC1, TMSB15A, DUSP6, RIMS2, LOX, RNF222, CAMK1, OLFM1, FAM110B, PHLDA1, CCDC88C, MAPK8IP2, PCDHGB4, ESRRG, VCX2, SPTBN5, GLYATL3, DUSP14, PRR15, PPP1R1A, MAGEA6, FAAH2, R3HCC1, SAMD9L, PRICKLE2, CLPTM1L, ARC, RAP1GAP, NAV1, TUBB2B, IL6ST, CBLN3, GDPD1, TMEM51, NME5, ANKRD22, MUC20, OLFML2B, ELF3, RAB3B, CFAP263, XAF1, AFDN, CLIC6, PPL, ID1, DNAJB4, ZSCAN31, CD96, CX3CL1, RASSF4, CCNJL, HTR1D, S100A6, AUTS2, SRGN, DMPK, FUT9, IRF7, ADGRL3, CRACDL, SPINK5, SULT1A2, NFKBIA, IRF1, CREB3L1, TMEM221, QSOX1, RANBP17, TBC1D8, ENPP4, S100A9, IER5L, FMO3, FIBCD1, MTSS1, BIN3, OSBPL6, HPD, RASD1, TMEM140, LMO4, GRHL1, RPS6KA5, MAPK15, SUSD6, LIN7A, MAFF, STK24, TUBB4A, ITIH6, NOS1AP, TF, SCARA3, ASS1, SCML1, MEIS2, ADAMTSL3, ERAP2, HOXC5, MAK, PPM1E, PWWP3B, PRKG1, SLC12A6, SLC39A14, TFAP2B, CFAP126, ICAM1, FKBP10, RAB3D, LHX6, GNG11, KIF6, SH3TC2, FYN, SNAI3, FRAT1, ARRDC4, RTP4, PRG4, SOX9, GSTP1, BBOX1, LIX1, LIF, BNIP3, RAPGEF3, HSPG2, TLE1, CD101, APOL6, SMIM22, TRIM38, FOXO1, TRAF5, STAT1, TENT5C, TMPRSS3, POF1B, BAMBI, RHBDL2, KLK8, ASPNAT, DIPK1A, TTC6, SAMD11, SH3RF3, SERPINF2, TNFRSF10A, ARHGAP44, CDNF, CAMSAP1, TRANK1, NBL1, RNF144B, COL11A1, STXBP5L, CBS, SLCO4A1, FGD4, GPRC5A, CD4, CYP27A1, NEK10, HEPHL1, ITGB6, RAET1L, RNF152, KLK10, TNC, ARHGAP24, RSPO3, JAK3, CFAP144, CYP4F22, LEF1, SLC26A7, TMEM273, LTBP2, FLT4, KREMEN2, DHFR, RAB9B, NUAK2, CR2, PPP2R2C, NAA11, ATP8B3, CHST11, ICAM5, CD55, SEMA3A, SYTL2
Column: 41467_2018_3478_MOESM4_ESM.xlsx-Sheet1-Supplementary_Data_Differentially_expressed_genes
Caption: RNA-seq analysis from in vitro cultured cells. At a false discovery rate (FDR) < 0.0**1**  Supplementary Data 1

Paper: PMC5849768
